Paper: PMC10364057
Gene lists read by software from the paper's tables and supplementary files (Rummagene). Names were converted to human gene symbols, whatever the organism studied; row order is not kept.

Column: Table_1.docx-2-Unnamed_0
Caption: **Table S1**  Click here for additional data file
Genes (28): ADA, ADK, ALAD, ALCAM, ALDH18A1, ALDH9A1, ALG2, AP2M1, ARF4, ARFGAP3, ASNS, ATAT1, ATF5, ATL2, ATP6V0A1, BCKDK, BET1, BHLHA15, BTD, CACNA1H, CALR, CALU, CAPN5, CARS1, MYDGF, ODR4, PRMT2IP, VSIR

Column: Table_1.docx-2-Unnamed_1
Caption: **Table S1**  Click here for additional data file
Genes (29): CCDC117, CCPG1, CD28, CD93, CDV3, CHID1, CHPF, CHST1, CITED2, CKAP4, CLPTM1L, CLTB, CNPY2, CNST, COPE, CORO2B, CPEB2, CPOX, CREB3L2, CREG1, CRELD2, CTSE, DAP, DDOST, DENND5B, DERL1, DERL3, DESI1, DHDDS

Column: Table_1.docx-2-Unnamed_2
Caption: **Table S1**  Click here for additional data file
Genes (28): ATOSA, DNAJB9, DNAJC3, DPAGT1, EAF2, EDEM1, EDEM2, EDEM3, ELL2, ENDOU, ENPP1, ENTPD1, EPCAM, ERGIC1, ERN1, ERP44, FCER1G, FKBP11, FKBP2, FNDC3A, FNDC3B, FOS, FUT1, FUT8, GALNT2, GFPT1, GLB1, TENT5C

Column: Table_1.docx-2-Unnamed_3
Caption: **Table S1**  Click here for additional data file
Genes (28): GLIPR1, GLT8D1, GNE, GPR155, GPR55, H1-0, H1-2, HDLBP, HERPUD1, HID1, HM13, HMGA1, HSD11B1, HSPA13, HSPA5, HTATIP2, HYOU1, IDH2, IFI16, IFT20, IQCB1, IRF4, ISG20, ITM2C, KCNN4, KDELR1, KRTCAP2, LEPROTL1

Column: Table_1.docx-2-Unnamed_4
Caption: **Table S1**  Click here for additional data file
Genes (27): LMAN1, LRRC59, MAGED1, MAGT1, MAN1B1, MANEA, MANF, MCFD2, METTL9, MGAT2, MORF4L2, MRPL57, MTDH, MTHFD2, MZB1, NANS, NARS1, NDUFA1, NUCB1, NUDT22, OS9, OXCT1, P4HB, PCK2, PDIA6, PON2, PON3

Column: Table_1.docx-2-Unnamed_5
Caption: **Table S1**  Click here for additional data file
Genes (29): PLPP5, PPP1R15A, PRAF2, PRDM1, PRDX4, PRG2, PRMT7, PRRC1, QPCTL, RAB1A, RAPGEF3, RCBTB2, RELN, REXO2, RGCC, RHOB, RHOBTB1, RPL10, RPL15, RPN1, RPN2, RPS27L, RPS6, SDC1, SDF2L1, SEC11C, SEC22B, SEC24A, SLC66A3

Column: Table_1.docx-2-Unnamed_6
Caption: **Table S1**  Click here for additional data file
Genes (29): SEC24D, SEC61A1, SEC61B, SEC63, SEL1L, SELENOK, SELENOM, SELENOP, SERINC5, SIL1, SLAMF7, SLC12A4, SLC33A1, SLC39A11, SLC39A4, SLC39A7, SLC3A2, SLC44A1, SLC7A5, SLPI, SND1, SNX9, SPCS1, SPCS2, SPCS3, SPINT2, SPON1, SRP54, SRPRA

Column: Table_1.docx-2-Unnamed_7
Caption: **Table S1**  Click here for additional data file
Genes (29): SARAF, SELENOS, SRPRB, SSR1, SSR2, SSR3, SSR4, ST6GAL1, STT3A, SUMO2, SURF4, TAPBPL, TCEAL9, TIGIT, TMED2, TMED3, TMED9, TMEM176A, TMEM176B, TMEM184B, TMEM214, TMEM248, TMEM258, TMEM39A, TNFRSF17, TNS3, TOP1, TP53INP1, TPST1

Column: Table_1.docx-2-Unnamed_8
Caption: **Table S1**  Click here for additional data file
Genes (23): TMEM39A, TRABD, TRAM2, TRIB1, TSSC4, TVP23B, TXNDC11, UBA5, UBC, UBE2J1, UBXN4, UFC1, USO1, VCP, WIPI1, XBP1, YARS1, YIPF2, YIPF5, YIPF6, ZBP1, ZFYVE21, ZNF280B

Column: Table_1.docx-3-Unnamed_1
Caption: **Table S1**  Click here for additional data file
Genes (138): ACKR3, CCL5, CCL7, CCL8, CCR1, CCR10, CCR2, CCR3, CCR4, CCR5, CCR6, CCR7, CCR8, CCR9, CCRL2, CX3CL1, CX3CR1, CXCL1, CXCL10, CXCL11, CXCL12, CXCL13, CXCL14, CXCL16, CXCL17, CXCL2, CXCL3, CXCL5, CXCL6, CXCL8, CXCL9, CXCR1, CXCR2, CXCR3, CXCR4, CXCR5, CXCR6, FCRL5, IL10, IL10RA, IL10RB, IL11, IL11RA, IL12A, IL12B, IL12RB1, IL12RB2, IL13, IL13RA1, IL13RA2, IL15, IL15RA, IL16, IL17A, IL17B, IL17C, IL17D, IL17F, IL17RA, IL17RB, IL17RC, IL17RD, IL17RE, IL17REL, IL18, IL18BP, IL18R1, IL18RAP, IL19, IL1A, IL1B, IL1R1, IL1R2, IL1RAP, IL1RAPL1, IL1RAPL2, IL1RN, IL2, IL20, IL20RA, IL20RB, IL21, IL21R, IL22, IL22RA1, IL22RA2, IL23A, IL23R, IL24, IL25, IL26, IL27, IL27RA, IL2RA, IL2RB, IL2RG, IL3, IL31, IL31RA, IL32, IL33, IL33R, IL34, IL36A, IL36B, IL36G, IL36R, IL36RN, IL37, IL38, IL3RA, IL4, IL4I1, IL4R, IL5, IL5RA, IL6, IL6R, IL6ST, IL7, IL7R, IL9, IL9R, ITGAX, TBX21, TLR1, TLR10, TLR2, TLR3, TLR4, TLR5, TLR6, TLR7, TLR8, TLR9, TRAF5, XCL1, XCR1

Column: Table_1.docx-4-Gene_Symbol
Caption: **Table S1**  Click here for additional data file
Genes (28): APBB3, ARHGEF1, ARL8A, B4GALT2, BAZ1B, CACNB1, CDK5RAP3, CEP250, CHCHD4, COL3A1, DNLZ, E2F4, EIF4G3, FGFR3, FIGNL1, GIPC1, GPRIN1, IL16, ING4, MAZ, MYO9B, PARP14, PHC2, POLDIP3, PSMC5, PTPRN2, TXNDC5, ZBTB45
